Paper: PMC5364052
Gene lists read by software from the paper's tables and supplementary files (Rummagene). Names were converted to human gene symbols, whatever the organism studied; row order is not kept.

Column: NIHMS847613-supplement-supp_table3.xlsx-Select_SFARI_Genes-ACY1
Caption: within a network of protein-protein physical interactions with 276 genes strongly implicated in autism12 (**Supplementary Table 3**)
Genes (275): CEP290, BRAF, HRAS, CHD8, SPAST, SHANK1, CACNA1H, SETD5, EP400, MYO9B, FOXP1, CAPRIN1, CNTNAP5, SLC35A3, DEPDC5, YTHDC2, SETDB2, PTCHD1, SLC6A3, EPHA6, TSC2, APC, APBA2, PCDH10, WNK3, CHD7, NIPA1, RIMS1, DISC1, PPP1R3F, MBD6, ADNP, RBMS3, RAI1, RPL10, ADSL, SCN8A, HEPACAM, CNTN3, CDC42BPB, AGAP1, BCKDK, TBC1D5, GRID1, IL1RAPL1, UBE3A, CAMTA1, FOXP2, DSCAM, KCNMA1, TRIO, ROBO2, AP1S2, DST, SOX5, FHIT, TTN, DMD, CNTN5, ARNT2, EXT1, IQSEC2, ZBTB20, EPHB6, CDH22, PCDH19, NRXN2, HDAC4, DOCK4, TBL1XR1, PLCD1, GALNT13, SLC9A6, NLGN4X, SLC30A5, MECP2, KIF5C, ANKRD11, TSC1, JMJD1C, MET, EML1, CDH9, AFF4, HCFC1, AFF2, PSMD10, PINX1, MAGEL2, NRXN3, KCNQ2, NIPA2, NRXN1, NCKAP5L, SHANK3, STXBP1, OPHN1, IL1R2, NIPBL, ETFB, GRID2, KIT, WAC, DMPK, LAMC3, ITGB3, MBD5, MRTFB, PSD3, SATB2, MYO1A, TDO2, ASH1L, ASXL3, PAX5, NEXMIF, ZNF18, CDH8, PLN, SYN2, CLTCL1, DPP10, SLC9A9, GPD2, XPC, CSMD1, YWHAE, CACNA1C, NAA15, DIPK2A, CNTNAP4, TRPC6, HERC2, SCN2A, CC2D1A, HOMER1, C12orf57, GLRA2, PEX7, PATJ, POMGNT1, CHD2, ALDH5A1, KCTD13, KDM5C, TRIP12, CEP41, MCPH1, CTNNA3, FRMPD4, GRIN2B, PER1, KCNJ2, NF1, DCTN5, CNTNAP2, SNTG2, ARID1B, DDX53, KCNQ3, NLGN3, BCL11A, CNTN6, TRPM1, KPTN, GPR139, SLC6A4, ASTN2, KMT2C, BAIAP2, KDM6B, ANK2, AUTS2, KHDRBS2, SH3KBP1, CACNA1B, FAT1, TCF7L2, VASH1, MED13L, SND1, POGZ, PAH, NOS1AP, NCKAP1, FEZF2, ASMT, SHANK2, SYNE1, DPYD, DPP6, CUL3, EEF1A2, TCF4, CACNA1F, ZMYND11, NR3C2, GPHN, MEF2C, PTEN, CHST5, MAOB, WNT1, DIAPH3, SETBP1, AHI1, CTNNB1, GRM5, KMT2E, NBEA, UBE3B, RPS6KA3, KANK1, ANK3, PCDH9, EPHB2, ERBB4, TNRC6B, LRP2, CNTN4, PDZD4, CDKL5, DLGAP2, FOXG1, DLX6, CXCR3, DHCR7, KCNJ10, NFIA, GRIN2A, AGBL4, CACNA2D3, EHMT1, CA6, SCN1A, ARX, RAB39B, KATNAL2, AGTR2, UPF3B, RPS6KA2, TBR1, PRODH, NLGN1, PHF2, GOLM2, CACNB2, RB1CC1, REEP3, DYRK1A, CHRNA7, DEAF1, KCNT1, HOXA1, CADM1, NTNG1, PLCB1, KDM5B, CDH10, EXOC6B, TBX1, DIP2A, FGD1, ZNF407, CREBBP, TCF20, NSD1, ATRX, STXBP5, ALDH1A3, KMT5B, TMLHE, ARHGAP15, GPC6, RELN
